Paper: PMC9873981 (part 18 of 20)
Gene lists read by software from the paper's tables and supplementary files (Rummagene). Names were converted to human gene symbols, whatever the organism studied; row order is not kept.

Column: mmc3.xlsx-BrM96-Hugo_Symbol
Genes (788): A3GALT2, ABCA12, ABCA13, ABCA5, ABCB5, ABCC12, ABLIM1, ACACB, ACKR4, ACOT4, ACOT9, ACOX1, ACOXL, ACSM6, ACTG1, ACTRT1, ADAMTS16, ADAMTS20, ADCY6, ADGRA2, ADGRB1, ADGRE1, ADGRG4, ADIG, AGAP2, AGBL4, AGK, AGRN, AGXT2, AIFM1, AK9, ALAS2, ALLC, ALX1, AMBRA1, AMER1, AMER3, ANGPTL6, ANKRD30B, ANKRD31, ANKRD66, ANO3, ANO8, APC, APCDD1L, APOBEC3C, APPBP2, ARFGEF3, ARHGAP23, ARHGAP33, ARHGAP6, ARHGAP9, ARHGEF37, ARL13B, ARMC6, ARSL, ARX, ASB2, ASMTL, ASTN1, ASXL1, ATF2, ATP13A2, ATP13A5, ATP1A4, ATP2B4, ATP6V0A4, ATP7A, ATP8A2, ATP9B, AWAT2, BAP1, BBS7, BCAP29, BCL6B, BCOR, BEND4, BEX1, BEX3, BLTP3B, BOD1L1, BORCS5, BPIFC, BRCA1, BRCA2, BRCC3, BRINP1, BRINP3, BRK1, BTN2A2, C1QTNF2, C1orf141, C1orf167, C1orf232, C22orf42, C2CD3, C2orf78, C7, C9, CACNA1A, CACNA1C, CACNA1E, CACNB1, CACNG6, CADM2, CADPS, CAPN10, CAPN5, CAPS2, CBX8, CCDC141, CCDC152, CCDC170, CCDC187, CCND1, CCSER2, CD1C, CD33, CD84, CDC14A, CDC7, CDH10, CDH12, CDH23, CDHR1, CELF3, CELSR3, CENPVL3, CFAP46, CFAP58, CFAP61, CFAP99, CHAT, CHD1L, CHM, CHRD, CLASP1, CLDN8, CLNK, CNTN1, CNTN5, COL11A1, COL13A1, COL16A1, COL17A1, COL28A1, COL5A1, COLEC10, CORO6, COX7B, CPA1, CPLANE1, CRISP1, CROCC, CSAG1, CSMD1, CSN1S1, CSRNP3, CSRP3, CT45A3, CTU2, CTXN1, CUBN, CUL9, CYP24A1, CYSLTR1, DAAM2, DACH2, DACT1, DAPK1, DCAF8L2, DCC, DDC, DDRGK1, DDX20, DDX39B, DDX3X, DDX41, DEFB119, DEFB125, DGKG, DGKI, DHTKD1, DHX35, DIO2, DNAH17, DNAH3, DNAH5, DNAI7, DNM3, DPEP2NB, DQX1, DRC5, DUSP22, DYSF, EBF3, EBI3, ECD, EDC4, EDEM3, EDRF1, EEF1AKMT3, EEPD1, EFHC2, EGFR, EIF3H, EIF5B, ELAVL4, EML6, ENPP2, ENTPD1, ENTPD4, EP300, EPB41L4A, EPHA5, EPHB1, ERAS, ERBB3, ERG, ERICH2, EXOC4, EZHIP, F10, F8, FAM181B, FAM184B, FAM186A, FAM25A, FAM81B, FARP2, FARSA, FASTKD2, FAT3, FBXO30, FBXO45, FDPS, FECH, FGF4, FHIP2A, FIG4, FKBP11, FLNC, FLT3, FN1, FNDC1, FOXR2, FRMPD2, FRMPD3, FRMPD4, G6PD, GAB4, GABPB1, GABRA6, GAREM2, GDAP1L1, GGTLC2, GLCCI1, GLG1, GLYAT, GLYATL1, GMNC, GNA15, GOLGA1, GOLGA3, GOLGA6L10, GOLGA6L2, GOLPH3, GOSR1, GPATCH1, GPCPD1, GPKOW, GPR108, GPR12, GPR15LG, GRIA4, GRIK3, GRIN2C, GRIPAP1, GRM1, GSK3B, GSPT2, GSTM4, GTPBP3, GTPBP4, GTPBP6, GUCY1A2, GUCY2F, GUK1, H3C15, H4C16, HAL, HAPLN4, HAUS5, HBS1L, HECW2, HELZ2, HERC2, HGS, HHATL, HHLA2, HIF1A, HK3, HM13, HMX2, HMX3, HOXA6, HOXD13, HOXD9, HSF2, HTR2C, HTR3D, HUWE1, ICAM2, IFNA21, IFNGR2, ILF2, INAVA, INSM1, INTS5, IQGAP2, IQSEC2, IRS4, ITGA4, ITGAD, ITK, IWS1, KALRN, KANK1, KANK2, KCNG3, KCNK16, KCNQ5, KCNT1, KCNT2, KDM5C, KIAA1210, KIF13B, KIF17, KIF18B, KIF5A, KIF5B, KIF6, KIR2DL1, KLK15, KMT2C, KNTC1, KRIT1, KRT79, KRTAP27-1, KTN1, LAMA2, LAMA3, LAMC3, LAP3, LBR, LCN1, LEPROT, LGALS14, LILRB1, LINGO4, LMF1, LOX, LOXHD1, LPA, LRCH3, LRFN5, LRGUK, LRP1B, LRP2, LRTM2, LRTM3, LSM12, LTO1, LVRN, LYPD5, LYZL2, MAGEA12, MAGEA8, MAGEC1, MAGED1, MAGEL2, MAGT1, MAL, MALRD1, MAP2, MAP2K3, MAP4K1, MAPK4, MAPK8IP2, MARVELD2, MAU2, ME1, MECOM, MED12, MED13L, MEGF10, MEGF8, MEP1B, MET, MFN2, MIA3, MICAL3, MID1, MIDN, MKRN3, MMP13, MPP2, MROH2B, MRPS28, MS4A15, MS4A8, MT-CYB, MT-ND1, MT-ND2, MT-ND4, MTMR1, MTMR3, MTMR8, MTOR, MUC12, MUC16, MUC19, MUC5AC, MUC5B, MYO6, MYO7A, MYOM2, NAALADL2, NACA, NAPSA, NBPF11, NBPF8, NCF2, NCOA7, NEK1, NEK5, NEU2, NFATC1, NFE2L3, NFIB, NFIX, NIPSNAP3A, NKAIN4, NLGN4X, NLN, NLRP13, NOL4, NPAS3, NPHP1, NR1H2, NRAP, NRG1, NRG3, NRXN1, NSRP1, NTPCR, NUP42, NWD2, OBSCN, OCM2, OR10G6, OR2A25, OR2AJ1, OR2G2, OR2G6, OR4C45, OR4C6, OR4D11, OR4N2, OR5AN1, OR5D16, OR5H15, OR5K4, OR6K2, OR8J3, OR9G4, OSMR, OTOF, OTOG, OTOGL, OTOP1, P2RY8, PADI6, PAK3, PALLD, PANK4, PARD3B, PCDH11X, PCDHA13, PCDHB7, PCID2, PCM1, PDE3B, PDGFRA, PEG3, PEX5L, PGGT1B, PGM2L1, PHF20L1, PHKB, PI15, PICALM, PIK3C2A, PIK3CB, PIP4K2C, PIWIL1, PKD1L1, PKHD1, PKP3, PLA2G6, PLB1, PLCB3, PLCB4, PLOD2, PLXNA3, PLXNC1, PMPCB, PNCK, PNLIPRP2, PODN, POFUT3, POLE, POLR2B, POTEA, POTEM, PPAT, PPIP5K2, PPM1B, PRB2, PRDM7, PRDM9, PRELID1, PRKAG3, PROCR, PRSS2, PRSS38, PRTG, PRUNE2, PSD2, PSG1, PSMB7, PTCH1, PTCHD3, PTK6, PTMA, PTPN11, PTPN13, PTPN20, PTPN5, PTPRZ1, PXMP4, RAB28, RAG2, RALGAPA2, RANBP17, RASAL1, RB1, RCN1, RDH11, RECQL5, REG3A, RFC1, RFC2, RFLNB, RGS1, RGS12, RGS7, RHBDD2, RHOQ, RIPOR2, RNASE7, RNASEL, RNPEPL1, ROS1, RPS27, RPS9, RS1, RTL9, RXRB, RYR1, RYR2, RYR3, SAMD3, SAP30BP, SARDH, SASH3, SAT1, SBNO2, SCARB1, SCN1A, SEC16A, SEC62, SEMA3C, SEMA3E, SEMA5B, SENP2, SERPINB7, SESN1, SETBP1, SETD6, SETMAR, SFTPA2, SGCD, SGSH, SH2B2, SH2D5, SHANK2, SI, SIGLEC12, SLC14A1, SLC17A6, SLC17A7, SLC1A5, SLC24A2, SLC25A21, SLC25A29, SLC25A48, SLC27A1, SLC27A2, SLC28A3, SLC2A12, SLC35F3, SLC35F5, SLC49A3, SLC5A11, SLC5A6, SLC6A13, SLC6A16, SLC6A3, SLC6A5, SLC75A1, SLC7A3, SLC9C2, SLCO1C1, SLCO4A1, SLIT2, SLITRK2, SLX4IP, SMAP1, SMC2, SMOC2, SNAPC4, SNED1, SORCS1, SPANXB1, SPATA18, SPATA31D4, SPDYE1, SPDYE3, SPP2, SPTB, SRFBP1, ST18, STAB2, STON1-GTF2A1L, STRA8, STRBP, STYX, SUCO, SUMF1, SUN5, SUPT20HL2, SYCE3, SYCP1, SYNE1, SYPL1, SYT10, SYTL2, TAB3, TAF1, TAFA2, TBR1, TBX18, TCF24, TCF3, TDRD3, TDRD6, TEK, TEKT4, TEPSIN, TFAP2A, TFAP2B, TFE3, TG, TGFBR2, TGM6, TIMD4, TMBIM1, TMC2, TMEM102, TMEM132D, TMEM132E, TMEM150B, TMEM200A, TMEM278, TMEM39A, TMEM63C, TMEM64, TMPRSS15, TMSB10, TNFRSF6B, TNRC6B, TNRC6C, TOGARAM2, TP53, TPK1, TPSD1, TPTE, TRAPPC11, TRIM51G, TRIM59, TRMT44, TRPA1, TRPM1, TRPV2, TRPV4, TRUB2, TSPAN11, TSPAN15, TSPOAP1, TTC16, TTC21A, TTC21B, TTLL6, TTLL8, TTN, TTR, TULP4, TUT1, TYRO3, UBE4B, UBQLN3, UGGT2, UGT2B7, UHMK1, ULBP1, UNC13A, UNC5D, UNC80, UPF3A, USP17L30, USP17L4, USP24, USP25, USP29, USP5, USP6, UTP4, UTRN, VIPR2, VSTM1, VWA8, WASHC2A, WDR19, WDR3, WDR5, WNT10B, WNT9B, WT1, XIAP, XPO7, ZBTB49, ZBTB7C, ZC4H2, ZCCHC2, ZFP82, ZNF211, ZNF234, ZNF283, ZNF284, ZNF335, ZNF423, ZNF439, ZNF443, ZNF527, ZNF574, ZNF625, ZNF627, ZNF670, ZNF70, ZNF717, ZNF724, ZNF732, ZNF783, ZP4, ZRANB3, ZSCAN5B, ZSCAN9

Column: mmc3.xlsx-BrM101-Hugo_Symbol
Genes (1357): A1BG, ABCA13, ABCA4, ABCB5, ABCB6, ABCC5, ABCF2, ABHD12, ABHD6, ABTB3, ACACA, ACLY, ACOT7, ACTB, ACTN2, ADAM32, ADAMTS10, ADAMTS12, ADAMTS16, ADAMTS8, ADAMTSL4, ADARB2, ADCY10, ADD1, ADGB, ADGRA1, ADGRB3, ADGRE3, ADGRL2, ADGRL3, ADGRL4, ADRA1A, ADRA2B, AFAP1L1, AFF1, AFF3, AFP, AGAP2, AGBL2, AGL, AGXT2, AHRR, AIMP2, AK5, AKNAD1, ALG3, ALK, ALS2CL, AMPD2, ANAPC1, ANGPTL1, ANKMY1, ANKRD17, ANKRD27, ANKRD30A, ANKS1B, ANO1, ANO2, ANO5, AOAH, AOPEP, AP1G2, AP1M1, AP3B1, APAF1, APBA1, APBB1IP, APC, APCS, AQR, ARAP2, ARC, ARFGAP1, ARHGAP32, ARHGEF10L, ARHGEF17, ARHGEF7, ARMH4, ARRDC4, ARSF, ARSH, ARSK, ASAP1, ASIC2, ASTN1, ATAD2, ATAD2B, ATG4C, ATG7, ATL1, ATOSA, ATP10D, ATP1A2, ATP1A4, ATP2B2, ATP2B3, ATP2B4, ATP6V0A1, ATP6V0E2, ATP6V1B1, ATP6V1C2, ATP8A1, ATP8A2, ATP9A, ATRX, AUTS2, B3GAT2, B3GLCT, BCAS1, BCAS3, BCO2, BECN2, BEST2, BEST3, BET1, BID, BMAL2, BMERB1, BMP7, BPIFB6, BRAF, BRCA1, BRCA2, BRSK2, BTD, BTG2, BTN2A2, BTNL8, C11orf58, C11orf87, C11orf96, C16orf78, C1QB, C1QL2, C1orf115, C1orf167, C1orf35, C1orf87, C2CD3, C2orf76, C2orf80, C5orf47, C6orf141, C6orf58, C7orf33, C8A, CA1, CA6, CACNA1E, CACNA1F, CACNA1H, CACNA1S, CACNA2D1, CACNA2D4, CACNB1, CACNB2, CACNG3, CADM3, CADPS, CALCA, CAMSAP1, CAMSAP2, CAP2, CAPN10, CAPN13, CAPN6, CARD11, CARMIL3, CASKIN1, CAST, CATSPER2, CATSPER4, CBLN2, CCDC188, CCDC54, CCDC59, CCDC63, CCDC7, CCKAR, CCN5, CCNY, CCT7, CCT8L2, CD163L1, CD1C, CD2, CD28, CDC14A, CDH11, CDH12, CDH19, CDH22, CDH26, CDH4, CDYL, CELF3, CELF4, CELSR1, CELSR2, CENATAC, CEP128, CEP164, CEP192, CEP350, CEP44, CFAP44, CFAP46, CFAP58, CFAP65, CFC1, CFHR5, CHAT, CHD5, CHD7, CHIT1, CHODL, CHTOP, CIDEA, CILK1, CLCN7, CLEC4G, CLIC2, CLMN, CLNK, CLVS1, CMKLR2, CNMD, CNTN5, CNTN6, CNTNAP4, COBL, COG4, COG6, COL11A1, COL12A1, COL14A1, COL16A1, COL19A1, COL1A2, COL20A1, COL24A1, COL26A1, COL28A1, COL4A1, COL4A6, COL5A1, COL5A2, COL6A2, COL6A6, COL7A1, COLGALT2, COPRS, CPA5, CPB1, CPD, CPNE5, CPSF3, CPT1C, CPXM1, CREM, CRMP1, CRYGN, CSMD1, CSMD2, CSMD3, CSNK1D, CSTA, CTBP1, CTNNA2, CTPS1, CTSA, CUBN, CYP2D6, CYP4A22, CYP4F12, DAW1, DCAF6, DCAF8L1, DCP2, DCST1, DCSTAMP, DCX, DDHD1, DDX11, DDX27, DDX54, DDX59, DENND4C, DGKE, DGKG, DHCR7, DIS3L2, DMBT1, DMRTB1, DNAH1, DNAH11, DNAH5, DNAH8, DNAH9, DNAI2, DNAJB13, DNAJC4, DNAJC6, DNM1, DNTT, DOCK1, DOCK10, DOCK4, DOCK7, DPP10, DPP8, DPY19L2, DPYS, DSC1, DSCAM, DSG1, DSP, DTNB, DUSP19, DUSP21, DUSP22, DUX4, DYNC2H1, DYRK2, DYSF, EBF1, ECE2, EDA, EDEM1, EFR3A, EGFL6, EHBP1, EHBP1L1, EI24, EIF1AD, EIF5AL1, EIPR1, ELAC2, ELANE, ELK1, ELMO1, ELN, ELOVL4, EML5, ENO1, ENPP7, EPB41L1, EPB41L3, EPHA3, EPHB4, ERC1, ERCC2, ERCC6L, ERICH3, ERN2, ESF1, ETV4, EXOC3L1, EXOC4, EXOC6B, F5, FAM120A, FAM163A, FAM171A2, FAM184B, FAM187B, FAM227A, FAM234B, FAM47B, FAM47C, FAM50A, FANCC, FANCI, FARP2, FASN, FASTKD4, FBLN2, FBN2, FBN3, FBRS, FBXO15, FCER1A, FCN1, FCRLA, FER, FEZ1, FEZF2, FFAR1, FGB, FH, FHDC1, FHIP2B, FIP1L1, FLG, FLII, FLNB, FLRT2, FLT1, FMN2, FNDC1, FOXB1, FOXN3, FOXO4, FPR2, FRAT2, FREM1, FRG1, FRMD5, FRMPD1, FRYL, FSHR, FSIP2, FTSJ1, FYB2, GABRA6, GABRG2, GAD2, GAGE10, GALNT15, GALNT2, GALNTL6, GARNL3, GATA3, GATM, GCDH, GCKR, GCNA, GCSAM, GEMIN2, GFRA1, GFRAL, GHR, GJD2, GK2, GLB1L3, GLI3, GLRA1, GMIP, GNAT3, GNB4, GNL3L, GOLGA1, GOLGA4, GOLGA6C, GPC6, GPHN, GPNMB, GPR132, GPR141, GPR158, GPR27, GPR52, GPR88, GRIA4, GRID2IP, GRIK3, GRIN2D, GSC2, GSTA5, GTF2F2, GUCY2C, GUF1, GYG2, GZMA, H2BC5, HARS1, HAT1, HBS1L, HCN1, HCRTR2, HDAC2, HDAC4, HDAC8, HDAC9, HDDC3, HDGFL1, HEATR1, HEATR6, HECTD4, HERC1, HERC5, HEY2, HGD, HHIPL2, HIC2, HIPK1, HIPK2, HLA-A, HMCN1, HMCN2, HNF4G, HNRNPCL2, HOXA1, HOXA13, HRNR, HS3ST3A1, HSD17B4, HSPA12B, HSPA13, HTR4, HTRA2, HYDIN, IFI16, IFNA4, IFT172, IFT54, IGBP1, IGF1, IGF2R, IGFALS, IGFN1, IGLL1, IGLL5, IGSF9, IK, IKZF5, IL12RB2, IL17RC, IL18RAP, IL1A, IL1R1, IL1RAPL1, IL36R, IL9R, ILDR2, ILRUN, IMPG2, ING3, INPP4A, INPP4B, INTS6, IPO4, IPO5, IQCF6, IRAK2, IRF2BPL, ITGA2, ITGA7, ITGA8, ITGAM, ITGAV, ITGAX, ITGB3, ITGB6, ITGBL1, IVL, JAM2, JKAMP, JMJD1C, KASH5, KCNA7, KCNAB1, KCNH1, KCNH7, KCNJ16, KCNQ4, KCNS3, KCNT1, KCNT2, KCNU1, KCTD8, KDM2B, KEAP1, KGD4, KIAA0586, KIAA1549L, KIAA2012, KIF19, KIF1A, KIF21B, KIF23, KIF6, KIR2DL1, KIR2DL4, KIR3DL2, KIRREL1, KIRREL3, KIZ, KLF8, KMT2B, KMT2C, KRABD2, KRABD3, KRI1, KRT12, KRT14, KRT26, KRT33A, KRTAP1-3, KRTAP4-12, KRTAP6-1, KRTAP9-4, KRTDAP, KSR1, KYNU, LAMA2, LAMA4, LAMA5, LAMB1, LAMB4, LCAT, LCE1D, LCK, LCLAT1, LCMT1, LCP1, LEFTY1, LENG9, LGALS3BP, LGALS9, LGR5, LIAS, LIG3, LILRB1, LIMD2, LIN54, LIPJ, LLGL2, LMBR1, LMLN, LPCAT2, LRATD1, LRBA, LRCH4, LRGUK, LRMDA, LRP1B, LRP4, LRRC14B, LRRC31, LRRC41, LRRC9, LRRD1, LRRIQ1, LRRK1, LRRN3, LRRTM4, LSP1, LTAP1, LTBP1, LTBP4, LYG1, LYST, LZTR1, MACF1, MAEL, MAGEB6, MAMLD1, MANBA, MAOB, MAP2, MAP2K3, MAP2K5, MAP2K7, MAP3K3, MAP3K4, MAP4K1, MAPKAP1, MARCHF11, MAST2, MBD5, MC1R, MCF2L2, MCU, MED12, MED12L, MED13, MED6, MEFV, MEGF10, MEIS1, MESP2, MET, METAP2, METTL16, MFSD2A, MGAT5, MGAT5B, MICOS13, MIER1, MIGA2, MIS18A, MKNK1, MLIP, MLLT1, MMEL1, MMP16, MMP7, MMP9, MMS19, MNDA, MOAP1, MON1B, MRAS, MRC1, MRGPRX3, MROH1, MRPL15, MRPS23, MS4A14, MS4A4E, MST1R, MT-CYB, MT1HL1, MTHFS, MTNAP1, MTR, MUC12, MUC16, MUCL3, MYH1, MYH6, MYH7, MYO15A, MYO19, MYO1D, MYO3A, MYO6, MYO7A, MYO9A, MYOG, MYOM3, MYPN, NAA40, NAALAD2, NAALADL2, NACAD, NALCN, NAT9, NAV1, NBEA, NBPF3, NBPF9, NCAM1, NCAM2, NCAPG2, NCBP1, NCBP2L, NCKAP5, NCOA1, NCOA3, NDST3, NDUFA10, NDUFA12, NEB, NECTIN4, NEGR1, NEK11, NELL2, NFIX, NIBAN1, NIN, NIPBL, NKAIN4, NKIRAS2, NKX6-2, NLGN4X, NLK, NLRP2B, NLRP3, NMD3, NOL10, NOS3, NOXRED1, NPAS2, NPAS3, NPHP1, NPHP4, NPIPB11, NPIPB15, NPNT, NRCAM, NRG3, NRP2, NRXN1, NSL1, NTF3, NTNG1, NTRK3, NUCLEOLIN, NUDT11, NUTM2E, NYX, OAS3, OBSCN, OBSL1, OCA2, ODAM, OLFM3, OPLAH, OPN1LW, OR10AG1, OR10D3, OR10H1, OR10H5, OR10W1, OR11H6, OR1C1, OR1J1, OR2AJ1, OR2AK2, OR2T10, OR2T12, OR2T4, OR2W3, OR4C13, OR4C6, OR4E2, OR4K1, OR4K17, OR4L1, OR4N5, OR52M1, OR5AU1, OR5B21, OR6K2, OR6K3, OR6K6, OR8G5, OR8K1, OSBP, OTOA, OTOGL, OTUD5, OXCT1, P2RX1, P2RX3, P2RX7, P2RY10, P3H4, PABPC4, PACS1, PADI6, PAGE1, PAGE3, PARD6G, PARP1, PATJ, PAX2, PAX6, PAX7, PBLD, PCDH11X, PCDH7, PCDHA3, PCDHA5, PCDHA8, PCDHA9, PCDHB1, PCDHB2, PCDHB4, PCDHB7, PCDHB8, PCDHGA3, PCDHGA7, PCIF1, PDCD1LG2, PDE12, PDE3A, PDE4C, PDE6C, PDE7B, PDF, PDPN, PDPR, PDS5A, PDZD4, PDZD9, PDZRN3, PDZRN4, PECR, PEG3, PEPD, PER1, PER2, PEX10, PFAS, PFKFB1, PGK2, PHF20L1, PHOSPHO1, PIEZO2, PIGO, PIGQ, PIGU, PIK3C3, PIK3CA, PIK3R6, PITPNM3, PIWIL1, PKD1L2, PKNOX2, PLA2G2D, PLA2G4A, PLA2R1, PLB1, PLCB1, PLCB4, PLCD3, PLCH1, PLEC, PLEKHA6, PLEKHG3, PLEKHH3, PLEKHO1, PLG, PLP1, PLPPR3, PLXNA1, PLXNA4, PLXNB2, PLXNB3, PMEPA1, PNKP, PNPLA5, PNPLA6, POLQ, POLR1A, POLR1C, POLR3A, POLR3H, POMC, POT1, POTEE, POTEF, POTEH, POTEM, POU6F2, PPA1, PPFIA2, PPIP5K2, PPM1B, PPM1D, PPM1G, PPP2R5D, PPP6C, PRADC1, PRAMEF4, PRDM11, PRDM9, PRG2, PRICKLE3, PRIMA1, PRKACB, PRKN, PROCA1, PROKR1, PRORP, PRPF38B, PRR11, PRSS1, PSMA8, PTBP2, PTF1A, PTH2R, PTPA, PTPN12, PTPN13, PTPN14, PTPN21, PTPRM, PTPRN2, PTPRQ, PTPRT, PUS7, PXDNL, PYCR1, PYROXD2, QTMAN, RAB23, RAB9B, RABL3, RAD51, RAD51B, RAD54B, RALGAPA1, RALGAPB, RALGPS1, RANBP3L, RASAL2, RASGRP1, RASGRP4, RBMS3, RCN1, RECQL4, REEP1, REG1B, RELN, REPS2, RGPD1, RGPD4, RGS17, RHBDF2, RHOBTB1, RIMBP2, RIMBP3, RIMS2, RIOK1, RIPK2, RNASE10, RNASE12, RNASE3, RNF11, RNF125, ROBO3, ROBO4, ROR1, ROR2, RORC, RP1L1, RPGR, RPGRIP1, RPL32, RPN2, RPP25L, RPP38, RPS6KA1, RPS6KA4, RRM2, RTCA, RTN3, RTP5, RUBCN, RUBCNL, RUNDC1, RXFP1, RXRG, RYR2, RYR3, SAGE1, SAMD5, SAMD9, SAMM50, SAV1, SBNO2, SBSPON, SCGN, SCN3A, SCN4A, SCN8A, SCN9A, SCO1, SCRG1, SDAD1, SDHC, SDK1, SDK2, SEC14L3, SEC16B, SEC23IP, SEL1L2, SEMA3C, SEMA3D, SEMA6D, SEPTIN14, SEPTIN4, SERINC3, SERPINA3, SERPINB12, SEZ6L, SF1, SF3A2, SF3B4, SFMBT2, SFTPD, SGIP1, SH3TC1, SHC1, SHC3, SHISAL2B, SI, SIGLEC1, SIGLEC7, SIM2, SIN3B, SIPA1L3, SIRT2, SKIC3, SKOR1, SLC12A1, SLC12A8, SLC15A3, SLC16A1, SLC16A6, SLC17A3, SLC25A30, SLC25A32, SLC25A39, SLC26A4, SLC26A7, SLC27A2, SLC2A5, SLC2A7, SLC2A9, SLC30A6, SLC30A9, SLC35F1, SLC35G4, SLC38A12, SLC38A3, SLC44A5, SLC4A5, SLC51A, SLC5A7, SLC6A13, SLC6A17, SLC6A5, SLC7A3, SLC8A3, SLC9A4, SLC9A7, SLC9C2, SLCO1C1, SLCO4A1, SLFN5, SLIT2, SLURP2, SMTN, SMYD3, SNCA, SNIP1, SNX24, SNX29, SOCS2, SORD, SOS2, SOX30, SOX6, SP140L, SPAG16, SPATA31A1, SPATA46, SPEG, SPHKAP, SPMIP3, SPMIP4, SPMIP5, SPO11, SPPL3, SPTA1, SPTAN1, SPTBN1, SSC5D, STAC3, STAT5B, STAU2, STK10, STK11IP, SULT1C4, SULT1E1, SUPT20H, SV2A, SVEP1, SVOP, SYCP2, SYN1, SYNE1, SYNE2, SYTL5, SZT2, TAB2, TACC2, TAGLN, TAS1R2, TASOR2, TATDN3, TAX1BP1, TBC1D31, TBC1D32, TBCB, TBR1, TBX20, TBX5, TCEAL2, TCF24, TCFL5, TDG, TDRD5, TENM1, TENT4A, TEP1, TEX13C, TEX29, TEX36, TEX47, TFAP2C, TFCP2, TFDP3, TGFB3, TGFBI, TGM2, TGM4, TGM6, THBS2, THBS4, THSD7A, TIAM1, TIAM2, TIMM17A, TINAG, TMEM120B, TMEM131, TMEM132D, TMEM132E, TMEM179, TMEM196, TMEM245, TMEM252, TMEM26, TMEM266, TMEM59L, TMEM63C, TMEM71, TMEM74B, TMPRSS15, TMPRSS4, TMTC2, TNFAIP3, TNIK, TNKS, TNN, TNNT2, TNRC6A, TNS4, TOMM40L, TOP1, TOPAZ1, TOR4A, TOX, TP53, TPD52, TPO, TPR, TPTE, TRAPPC2, TRDN, TRHR, TRIM16, TRIM42, TRIM48, TRIM51, TRIM58, TRIM60, TRIM67, TRIP6, TRPC6, TRPV2, TSEN15, TSHZ2, TSHZ3, TSPAN17, TSPAN19, TTC13, TTC39B, TTC7A, TTLL4, TTLL8, TTN, TTR, TUBGCP2, TUBGCP5, TXNRD2, TYRO3, UBASH3B, UBE2W, UBR3, UBTD2, UGT1A7, UGT2B15, UGT2B28, UGT3A2, UIMC1, UNC13A, UPK3A, URB2, USF1, USH1G, USH2A, USP9X, UVSSA, VAV2, VIRMA, VN1R2, VSTM2B, VWA3A, VWA3B, VWDE, WARS2, WASHC5, WDR19, WDR37, WDR4, WDR47, WDR5, WDR87, XK, XKR4, XPC, XRCC2, XRCC5, XRRA1, YARS1, YTHDC2, ZAN, ZBBX, ZC3H11B, ZC3H11D, ZC3H14, ZC3H4, ZCCHC4, ZDHHC11, ZDHHC14, ZDHHC6, ZEB2, ZFAT, ZFHX4, ZFP36L1, ZFP64, ZFPM2, ZFX, ZIC4, ZMYM3, ZNF124, ZNF208, ZNF37A, ZNF385D, ZNF404, ZNF418, ZNF420, ZNF423, ZNF45, ZNF451, ZNF462, ZNF474, ZNF479, ZNF486, ZNF492, ZNF536, ZNF541, ZNF560, ZNF585A, ZNF638, ZNF648, ZNF676, ZNF7, ZNF717, ZNF726, ZNF727, ZNF730, ZNF783, ZNF98, ZNG1B, ZPBP2, ZSCAN12, ZSWIM2, ZUP1, ZYX

Column: mmc3.xlsx-BrM105-Hugo_Symbol
Genes (710): A2ML1, AASDH, ABCA12, ABCA13, ABCA6, ABCB1, ABCC11, ACACA, ACBD5, ACE, ACKR1, ACOXL, ACSL3, ACSS3, ACTG2, ACTN2, ACTRT3, ACY1, ADAMTS18, ADAMTS2, ADAMTS6, ADARB2, ADGRB3, ADGRF5, ADGRG7, ADK, ADRB3, AGL, AIP, AK9, AKAP6, AKR1E2, ALDH18A1, AMER3, AMOTL2, AMPD1, AMPH, ANAPC1, ANGPTL4, ANHX, ANK3, ANKRD31, ANKUB1, ANTXRL, APBB1, APBB1IP, APMAP, ARFGEF3, ARHGAP17, ARHGEF12, ARID2, ARL6IP1, ARMC9, ARPC2, ATAD2, ATP10A, ATP23, ATP2B3, ATP6V1B1, ATP7A, ATRNL1, AUNIP, BANP, BAZ1A, BBIP1, BLTP3B, BOC, BPIFB2, BPIFB3, BRCA1, BRCA2, BRD8, BTBD17, BTBD6, BTN3A1, C1orf167, C21orf91, C3orf52, C7, CA3, CACNA1E, CACNA1H, CACNA1I, CACNA2D4, CACNB2, CBLB, CCDC102A, CCDC136, CCDC144A, CCNG1, CCR1, CCT5, CCT7, CD163, CD2AP, CD36, CD5L, CDC42BPG, CDC50B, CDH12, CDH18, CDH5, CDT1, CENPF, CEP170B, CEP295, CERS4, CFAP20DC, CFAP46, CFAP47, CFAP54, CFAP61, CFH, CFHR3, CHD5, CHL1, CHRNA6, CLASP2, CLEC1A, CLEC3A, CLEC4F, CLEC5A, CLIP2, CLPSL1, CMYA5, CNOT2, CNOT6L, CNTN2, CNTN3, CNTNAP2, CNTNAP4, COL11A1, COL12A1, COL16A1, COL20A1, COL22A1, COL23A1, COL24A1, COL27A1, COL6A2, COL7A1, COL9A2, COLGALT2, CPE, CPED1, CPNE4, CPS1, CR1, CR1L, CRB1, CREBBP, CSMD1, CSMD3, CSTA, CTNNA2, CTNND1, CTR9, CTSK, CUBN, CYLD, CYP2R1, DCC, DCDC1, DCTPP1, DDB1, DDC, DDO, DDX60, DDX60L, DEAF1, DEFB131B, DHCR24, DIP2B, DLGAP5, DMAC1, DMGDH, DNAH14, DNAH5, DNAH7, DNAJC27, DNMT3A, DOCK4, DOCK8, DPP6, DPY19L1, DRD1, DST, DUSP5, DYNC1I2, DYSF, E2F7, EEA1, EEF2, EIF3M, ENY2, EPS8, ERBB4, ERVV-2, ESD, ESRRB, ETNK1, ETV6, EVC2, EXOC3L1, EXOC4, F13A1, F7, FAM120B, FAM13A, FAM149A, FAM180A, FAM180B, FAM181A, FAM184B, FAM186A, FAM187A, FAM20B, FANCI, FAT3, FCRL1, FCRL4, FER1L6, FGFBP3, FGGY, FICD, FIGNL1, FLNB, FLT1, FNDC1, FOXJ2, FREM1, FREM3, FRG2, FRG2B, FRMPD2, FSHR, FTHL17, FTMT, G2E3, GABRA5, GABRB1, GALNTL6, GAREM2, GAS2, GDPD5, GEM, GFRAL, GGA3, GIMAP7, GJD4, GK, GLIPR2, GLRB, GLT6D1, GMEB2, GMPPA, GNAS, GNAT3, GOLGA8J, GOLGA8O, GPI, GRAMD1B, GREB1, GRIN1, GRIN2B, GRIP1, GRM1, GSTP1, GTF3C3, GUCY1A2, GUCY2C, HDAC8, HDAC9, HDHD5, HES7, HLA-DRB1, HLX, HMGN2, HNF1B, HOXA1, HOXB1, HOXB13, HSPBAP1, HTR3C, HTR6, HTT, HYDIN, IAPP, IGFBP2, IK, IL17RB, IL36B, IL7, IMPDH1, INCENP, INPP5D, INTS1, INTS2, INTS9, IQGAP3, ITGA8, ITGAL, ITIH2, IZUMO1, JPH4, KCNC2, KCNK13, KCNT2, KDM5B, KDM6B, KEAP1, KHDC1L, KIAA1586, KIAA1958, KIF14, KIF1A, KIZ, KLHL28, KLHL29, KMT2A, KMT2C, KNL1, KRT1, KRT6B, KRTAP10-4, KRTAP23-1, LAMA1, LAMB4, LAMC3, LAX1, LCE1F, LDHA, LEPR, LGALS9C, LIG1, LILRA6, LILRB1, LILRB5, LIN37, LINS1, LIPH, LIPI, LIPM, LMLN, LMNB1, LMNTD2, LPA, LRIG3, LRP1B, LRP5, LRP8, LRRC43, LRRC7, LRTM3, LTBP1, LTBP3, LUZP2, LYPD6B, LYPD8, MACF1, MAGEB5, MAGEB6, MAGEL2, MAP2K3, MAP3K9, MARCO, MARF1, MATN1, MBD1, MCF2L, MCTP2, MDGA2, MDH1, MDM4, MED12L, MEIOSIN, MGAM, MGAT1, MIGA1, MMP3, MND1, MOCS1, MORC3, MOXD1, MPEG1, MROH9, MS4A3, MSL3, MT-CO1, MT-CO3, MT-ND1, MTNR1B, MUC19, MVD, MYH1, MYO3B, MYOT, N4BP1, NAA15, NAAA, NAT10, NAV3, NBPF1, NBPF14, NCAM1, NDUFB1, NFASC, NFE2L3, NICOL1, NPAP1, NPSR1, NRAP, NRAS, NRSN1, NRXN3, NTRK1, NTRK3, NUP153, OAS3, OPN5, OR13F1, OR14A2, OR2H1, OR2M2, OR2M5, OR2T1, OR2V1, OR4A16, OR4C12, OR4C13, OR4C3, OR4S2, OR5B3, OR5D16, OR5M10, OR6A2, OTOG, OTUD7A, OXCT1, PAPLN, PAPPA2, PATE4, PAX2, PCARE, PCDH11X, PCDH15, PCDHB10, PCDHB11, PCDHB8, PCNX1, PDZD7, PGC, PHACTR1, PIEZO2, PIK3C2G, PIK3R4, PITPNM1, PITPNM2, PKHD1L1, PKNOX2, PLAC8, PLCB4, PLD1, PLD2, PLEKHA5, PLEKHH1, PLK5, PLPPR1, PLPPR4, PLSCR2, PNLIPRP3, PNP, POLD1, POLG, POLN, POM121L12, POSTN, POTEA, POTEJ, POU1F1, PPFIA2, PPHLN1, PPL, PPP2R1A, PRAMEF27, PRDM14, PREX1, PRIM2, PRIMA1, PRKAR2B, PRKCI, PRKD1, PRKDC, PRKRIP1, PRPF18, PSMA8, PSPC1, PTGDR, PTGS1, PTK2, PTPN22, PTPRB, PTPRJ, PXDNL, PYCARD, RAB14, RABEP1, RACGAP1, RAD17, RALGDS, RALYL, RAP1B, RAPGEF2, RASEF, RASSF2, RELN, REM2, RIIAD1, RIMS2, RIT2, RNF43, ROBO2, RPGRIP1L, RRM1, RSF1, RSPRY1, RTL10, RTTN, RUNX2, RYR2, RYR3, SACK1B, SACK1G, SAMM50, SAMSN1, SARDH, SBNO2, SCARA5, SDCCAG8, SDK1, SDSL, SEC14L5, SEC31A, SELENOW, SEMA3F, SERPINB11, SFRP4, SGIP1, SH3BP4, SI, SLC13A3, SLC14A2, SLC19A1, SLC22A10, SLC25A3, SLC26A3, SLC26A6, SLC2A14, SLC30A10, SLC30A6, SLC39A14, SLC4A10, SLC6A2, SLC9A3, SLCO1C1, SLIT1, SLITRK3, SLK, SLURP1, SNAP47, SNRK, SNRPN, SNTG1, SNTG2, SNX20, SOAT1, SOX5, SPAG16, SPATA31C2, SPATA31D1, SPATA31H1, SPEN, SPG7, SPHKAP, SPPL2C, SPTA1, SREBF2, SRGAP1, ST6GALNAC3, ST8SIA6, STAB2, STAMBPL1, STIMATE, STX3, SUCLG2, SULF2, SVOP, SYN2, SYNE1, SYTL2, TANC2, TBC1D15, TBX15, TCF15, TCF7L2, TERF2IP, TEX13C, TEX13D, TEX15, TF, TFAP2B, TFDP2, TFEB, TG, TGM4, TLN1, TMC3, TMC6, TMEM132B, TMEM132D, TMEM14B, TMEM161B, TMEM254, TMEM9, TMPRSS11D, TMTC1, TNKS, TNNI3K, TNXB, TOPAZ1, TOPBP1, TP53, TPD52, TPH1, TRAM1, TRAPPC11, TRIM44, TRIM51G, TRIM64C, TRIM9, TRIML2, TRMT2A, TRPC6, TRPM5, TRPM6, TSEN2, TTC34, TTN, TUBA3D, TUBB2B, TUBGCP6, UBA6, UBQLN1, UGT1A6, UGT2B15, UGT3A1, UNC5D, UNKL, UROS, USH2A, USP26, USP30, USP4, UTP11, VANGL2, VDAC1, VNN2, VPS35, VWA3B, VWDE, VWF, WDFY4, WDR27, WDR49, WDR72, WNK2, XDH, XIRP1, XPNPEP1, XRN2, YDJC, YY1, YY1AP1, ZC3H12B, ZDHHC11, ZDHHC11B, ZFAND4, ZFHX2, ZFHX4, ZFP90, ZKSCAN4, ZMIZ1, ZNF208, ZNF276, ZNF280C, ZNF283, ZNF333, ZNF419, ZNF488, ZNF512, ZNF671, ZNF727, ZNF729, ZNF765, ZNF771, ZNF804A, ZNF805, ZP4, ZSCAN31, ZYG11B

Column: mmc3.xlsx-BrM106-Hugo_Symbol
Genes (985): A2M, ABCA13, ABCA2, ABCA8, ABCB4, ABCC3, ABCC8, ABCC9, ABHD13, ABI3BP, ACBD7, ACER1, ACOT7, ACSL6, ACSM4, ADAM19, ADAM30, ADAMTS17, ADAMTS20, ADAMTS4, ADAP1, ADCY10, ADCY2, ADCYAP1R1, ADGRA1, ADGRL2, ADGRL3, AFF2, AGPAT1, AGR3, AGT, AHCY, ALDH7A1, ALOXE3, AMER3, ANGPT1, ANK1, ANKRD12, ANKRD36, ANKRD50, ANO2, ANO4, ANO6, AP2A2, AP2B1, AP3B1, APBA1, APC, APCDD1, APOB, AQP8, ARAP2, ARHGAP11A, ARHGAP22, ARHGAP25, ARHGAP27, ARHGAP28, ARHGAP36, ARHGEF12, ARL4D, ASB18, ASIC5, ASTN1, ATOH1, ATP10B, ATP6AP2, ATP6V1A, AUTS2, AVIL, B4GAT1, BABAM2, BARD1, BBOX1, BBS2, BCAN, BCAS3, BCHE, BDH2, BEND4, BICD2, BICRAL, BMP2K, BMPER, BRINP1, BRINP3, BSX, C12orf56, C12orf75, C2CD4B, C2orf78, C5AR1, CABP1, CACNA1B, CACNA1E, CACNA1G, CACNA1I, CACNA1S, CAD, CALHM3, CALY, CAMKMT, CAP2, CAPN8, CARD18, CASS4, CCDC154, CCDC178, CCDC180, CCDC182, CCDC74A, CCDC82, CCDC83, CCNQ, CCSER1, CD109, CD1D, CD1E, CD200, CD44, CD5L, CDH10, CDH11, CDH18, CDH22, CDH23, CDH24, CDH4, CDHR1, CEACAM7, CELA2B, CELF2, CEMIP2, CENPX, CEP152, CEP250, CEP78, CETN1, CFAP263, CFAP47, CFAP52, CFAP61, CGB1, CHD6, CHFR, CHL1, CHMP1A, CHRNB1, CLCA2, CLCA4, CLCNKA, CLEC4E, CLEC6A, CLMN, CLNK, CNTFR, CNTN6, CNTNAP2, CNTNAP5, COL11A1, COL15A1, COL22A1, COL25A1, COL27A1, COL5A1, COL5A3, COL6A2, COL6A3, COL6A6, COPA, CP, CPLANE1, CPNE4, CR2, CRACD, CREBZF, CRISPLD2, CROCC2, CRYBG1, CRYBG3, CSGALNACT1, CSMD1, CSMD3, CST1, CST2, CST9L, CSTPP1, CTNNA2, CTNNAL1, CTNND2, CTSG, CUBN, CUX2, CYP4F22, CYP4X1, DAZL, DBT, DBX2, DCC, DCDC1, DCDC2C, DCHS1, DCHS2, DCSTAMP, DCTN2, DDIAS, DDX1, DDX31, DEFA5, DEFB113, DENND2A, DENND4B, DENND5B, DHCR24, DHX29, DHX34, DISP2, DLGAP4, DMBT1, DMRTA2, DNAAF11, DNAH11, DNAH17, DNAH3, DNAH5, DNAH6, DNAH8, DNASE2B, DOCK1, DOCK10, DOCK2, DOCK7, DRC1, DTNBP1, DUOX2, DYNC1H1, DYNC2I1, DZIP1, EBLN1, ECSIT, EEF1E1, EFCAB14, EFCAB6, EFCAB8, EFR3A, EHBP1, EIF3L, ELF2, ELP1, EML6, EMX1, ENTHD1, EPB42, EPHB2, ERBB4, ETFB, ETV2, EVPL, EVX2, EXOC6B, EXPH5, EYA1, EYA2, EZH1, EZHIP, F10, F7, FAABTP, FAM110B, FAM135B, FAM178B, FAM220A, FAM47A, FANCF, FAP, FAT3, FBLN1, FBN1, FBN2, FBN3, FBXO3, FBXO8, FCGR3A, FCHO2, FCRL5, FCRLA, FES, FGA, FGR, FLG, FLG2, FLNC, FLT4, FMN1, FOLH1, FOXB1, FOXD4L1, FOXH1, FOXL2NB, FRG2C, FRMPD2, FSIP2, FYB1, G2E3, GABRA2, GABRA4, GABRB3, GALNT12, GALNT17, GAREM2, GATA2, GATA5, GFRA1, GFRAL, GGT7, GHR, GHRHR, GJA5, GJA8, GLB1L3, GLIS1, GLT1D1, GLYATL1, GMDS, GMNC, GNAS, GNAZ, GNB3, GOLGA6A, GOLGA8Q, GON4L, GPATCH4, GPC4, GPC6, GPIHBP1, GPR15, GPR176, GREB1, GRIA1, GRIA4, GRID1, GRIP2, GRM5, GSR, GSTM4, GTF3C1, GTF3C5, HAL, HAO1, HAO2, HAUS6, HDLBP, HECTD4, HERC4, HERC5, HFM1, HGF, HIRA, HJURP, HLA-B, HLA-DOB, HMCN1, HMCN2, HMGCLL1, HNF4A, HOXC10, HRG, HSD11B2, HSD3B2, HTR2C, HTR4, IARS1, IFI27L1, IFNL2, IGDCC4, IGF1R, IGFN1, IGHMBP2, IGSF11, IL18RAP, IL20RA, INSRR, INTS4, IQGAP2, IQSEC3, ISM1, ITGAE, ITGAM, ITGAX, ITGB5, ITGB8, ITIH1, ITK, ITM2C, ITPR2, IWS1, KALRN, KATNAL1, KCNB2, KCNC2, KCNC4, KCNH2, KCNH4, KCNH5, KCNMA1, KCNMB3, KCNQ2, KCNT1, KDM4E, KDM5C, KEAP1, KEL, KIAA1217, KIAA1614, KIAA2012, KICS2, KIF17, KIF19, KIF1A, KIRREL3, KLF17, KLHL1, KLHL13, KLHL38, KMT2C, KNL1, KNTC1, KRAS, KRT34, KRT6B, KRT7, KRT74, KRTAP10-11, KRTAP4-4, KSR1, KY, L3MBTL1, LAMB4, LARS1, LCE2A, LCE3A, LDHA, LEF1, LHX9, LILRA1, LNX1, LOC100533997, LONRF1, LRFN5, LRP3, LRRC4C, LRRC52, LRRC69, LRRC7, LRRC9, LRTM2, LTBP1, LYZL1, MAD1L1, MAGEA11, MAGEA6, MAGED2, MAP1LC3B2, MAP1S, MAP2K3, MAP3K10, MAP7D2, MAP7D3, MAT1A, MBOAT7, MCIDAS, MDC1, MDGA1, MED17, MEP1A, MERTK, MFN1, MGAM, MGRN1, MINDY3, MINK1, MITF, MKI67, MLIP, MMD2, MMP16, MMP26, MMS22L, MN1, MOBP, MOGAT3, MORC2, MPDZ, MPHOSPH6, MPHOSPH9, MPI, MRGPRF, MRO, MROH5, MS4A2, MT1A, MT1M, MTCL3, MTDH, MTFR2, MTMR6, MTREX, MTTP, MTUS2, MUC12, MUC16, MUC17, MUC19, MUC4, MUC5B, MVK, MYF6, MYH4, MYH7, MYH8, MYLK2, MYO3A, MYO7B, MYO9A, MYT1L, NACAD, NAV3, NBN, NCAM2, NCOR1, NDE1, NDST4, NEFH, NEFL, NEURL4, NFATC3, NFYC, NHERF4, NID2, NIM1K, NIPAL4, NIPBL, NLGN4X, NLK, NLRP1, NLRP11, NLRP13, NLRP2, NLRP7, NLRP8, NMBR, NMD3, NMRK1, NMS, NOBOX, NOL4, NOS1, NOTCH3, NOX4, NPAS4, NPBWR2, NPHP1, NPHS2, NPTX1, NPY, NR1H4, NR1I3, NR2E3, NRF1, NRG3, NTNG1, NUCB2, NUF2, OBSCN, OCSTAMP, OGDHL, OGFRL1, OLR1, OPCML, OPN5, OR10H4, OR10W1, OR13D1, OR14I1, OR1F1, OR2AG1, OR2G3, OR2G6, OR2M2, OR2M4, OR4A15, OR4C11, OR4K3, OR52E5, OR56B4, OR5AS1, OR5H1, OR6K2, OR6N1, OR8J1, OS9, OSR1, OTOA, OTOF, OTOG, OTOGL, OTP, PAFAH1B2, PAGE5, PAM, PAPLN, PAPPA, PARD6G, PASD1, PATJ, PAX2, PAX7, PCARE, PCDH17, PCDHA1, PCDHA2, PCDHA3, PCDHA4, PCDHA6, PCDHA8, PCDHB10, PCDHB11, PCDHB12, PCDHB6, PCDHGA1, PCDHGA3, PCDHGA4, PCLO, PCSK5, PDE6A, PDGFC, PDIA4, PDLIM5, PDZD7, PDZRN3, PEAR1, PEG3, PER3, PERM1, PFKFB1, PFKFB2, PFKFB4, PHF20, PHF21B, PIEZO2, PIK3CG, PIK3R4, PIP5K1A, PITPNM2, PKM, PKP2, PLBD2, PLCXD3, PLEKHH2, PLPPR4, PLXNC1, PNISR, PNMA6F, PNMT, PNPLA6, PNPT1, POLRMT, POTEC, PPEF2, PPFIBP2, PPIAL4A, PPIF, PPP1R10, PPP1R12C, PPP1R16B, PPP1R26, PPP4R4, PRAC2, PRAMEF18, PRAMEF19, PRF1, PRG4, PRKAG2, PRKCB, PRKCG, PROX1, PRR16, PRR23C, PRRX1, PRSS3, PRUNE2, PSG4, PSG8, PTGER3, PTGES3, PTGS1, PTH1R, PTPN20, PTPN6, PTPRF, PTPRU, PUS7L, PWWP2B, PXDNL, PYGL, RAB11FIP4, RAB21, RAB32, RAB3IL1, RACK1, RAD51AP1, RANBP17, RBFOX1, RBM42, RBM5, RCN1, RCVRN, REG1A, REG3G, RFX6, RGS12, RHOXF1, RIMOC1, RING1, RIPPLY3, RNF112, RNF128, ROBO2, ROBO3, ROPN1B, RP1L1, RPA2, RPE65, RPL10L, RPTN, RREB1, RSPO2, RXFP1, RXFP3, RYR1, RYR2, RYR3, SACK1C, SALL1, SALL3, SBK2, SCAPER, SCCPDH, SCGN, SCN10A, SCN2A, SCN4A, SDK1, SDK2, SEC14L4, SEC23A, SEC31A, SELENOV, SEMA4A, SEMG2, SERPINA9, SERPINC1, SERPINI1, SERTAD4, SETD1A, SETD1B, SF3B3, SFMBT2, SH2D4B, SHANK3, SHISA9, SIGLEC7, SIGLEC8, SIK2, SIRT6, SIX3, SLAMF6, SLC12A9, SLC13A3, SLC15A1, SLC17A6, SLC17A8, SLC18A3, SLC22A10, SLC22A9, SLC25A1, SLC25A29, SLC27A6, SLC2A10, SLC33A1, SLC35B1, SLC37A2, SLC44A5, SLC6A3, SLC6A4, SLC7A4, SLC9A4, SLC9A9, SLC9B2, SLCO1B3, SLCO3A1, SLFN12, SLIT3, SLITRK2, SLITRK3, SLITRK4, SLX4IP, SMAD6, SMCO2, SMG1, SMTNL2, SMYD3, SNRNP70, SNRPA1, SNTG2, SNX13, SNX19, SP7, SPAM1, SPATA31A1, SPEF2, SPEG, SPICE1, SPTBN1, SPTBN4, SPTBN5, SRFBP1, SRRM4, SRSF8, SSH1, STARD6, STIL, STPG2, STXBP5, STXBP5L, SULT1B1, SUSD5, SYCE1L, SYCP2L, SYNDIG1, SYNE3, SYT7, TAF1L, TAF3, TAF4, TAF7L, TAFA2, TAFA5, TAGLN2, TAGLN3, TARM1, TARS1, TAS2R13, TBC1D16, TBC1D23, TBC1D26, TBC1D28, TBX3, TCERG1L, TDRD6, TDRKH, TECTA, TENM3, TERT, TEX101, TEX13C, TFCP2L1, TFEC, TFR2, TG, TGM3, THOC5, THOP1, THSD7B, TIMD4, TIMELESS, TLCD3B, TM9SF4, TMA16, TMBIM4, TMEM106B, TMEM132C, TMEM132D, TMEM163, TMEM234, TMEM248, TMEM8B, TNFRSF10B, TNK2, TNNI3K, TOR4A, TOX, TP53, TPD52, TPR, TPTE, TRANK1, TRIM42, TRIM51, TRIM51G, TRIM62, TRIM9, TRMT1L, TRPC5, TRPC6, TRPC7, TSHZ2, TTC24, TTC38, TTLL2, TTN, TUBGCP3, TWF1, UBE2NL, UBE2T, UGT2A3, UHRF1, UNC79, UPK3A, USF3, USH1C, USH2A, USP13, USP15, UTS2B, VAC14, VAPA, VAV2, VCAN, VCX3A, VNN1, VPS13C, VRK3, VWF, WASHC5, WDFY4, WDPCP, WDR1, WDR19, WDR64, WDR7, WDR87, WDR90, WIPI2, WNT2B, WSCD2, XIRP2, YBX2, ZAN, ZBBX, ZCCHC12, ZDBF2, ZDHHC8, ZFAT, ZFC3H1, ZFHX2, ZFHX4, ZFP64, ZFP91, ZFPL1, ZFPM2, ZIC3, ZIC4, ZMAT4, ZNF189, ZNF248, ZNF366, ZNF385D, ZNF440, ZNF470, ZNF479, ZNF517, ZNF521, ZNF534, ZNF695, ZNF716, ZNF738, ZNF740, ZNF775, ZNF831, ZNF860, ZP4, ZSCAN10, ZSWIM2, ZSWIM9, ZZEF1
